Gene lists read by software from the paper's tables and supplementary files (Rummagene). Names were converted to human gene symbols, whatever the organism studied; row order is not kept.

Genes (5): FBXO22, FBXO32, FBXO45, MID1, FBXO28
Column: fimmu-12-774435.nxml--Genes
Caption: of OS and DFS in PDAC (89 vs. 89) ( Supplementary Figure S8 and **Table 2**)  Prognostic analysis of the six-FBXOs in GEPIA and Kaplan–Meier plotterOSHR (high)FBXO1 (CCNF)FBXO20 (LMO7)FBXO22FBXO28FBXO32FBXO45

Paper: PMC8761623
